Source: Rummagene, which extracts columns of genes from supplementary tables. Genes are given as human symbols even where the study used another organism, and not in the table's order.

Genes (5): RPS6KB2, RPS6KA1, RPS6KA2, RPS6KB1, PDK1
Column: v1.xml-Appendix-Symbol

Paper: PMC3038588
